Paper: PMC12497780
Source: Rummagene, which extracts columns of genes from supplementary tables. Genes are given as human symbols even where the study used another organism, and not in the table's order.

Column: fbinf-05-1645785.nxml-TABLE_2-Feature
Genes (19): SDCBP CXCL10 RIGI NMI EPHB2 ISG15 KRT7 IFIT3 APCS LUM F11 C1QTNF1 PLAAT2 INSR PRDM1 MX1 LAG3 TNXB SCGB3A1

Column: fbinf-05-1645785.nxml-TABLE_4-Feature
Genes (25): ADSL MUCL1 IL1R1 EPHB2 F11 LAG3 TNXB MX1 HEXB LGALS9 PLAAT2 INSR C1QTNF1 C1GALT1C1 CXCL10 KRT7 STAT1 ADPGK BGLAP IFIT3 PREP APCS ISG15 LUM RIGI
